Source: Rummagene, which extracts columns of genes from supplementary tables. Genes are given as human symbols even where the study used another organism, and not in the table's order.

Genes (631): TMED7-TICAM2 ATP2B2 PPM1F C1orf21 PRELID3B PFKFB3 FBXW2 LDHB TADA2A OSTM1 ETF1 LPCAT2 POU6F1 PIK3R5 GRIA3 CSRNP3 SELENOI RAP2A ZNF3 SCO1 TANC2 KLF7 GPX7 NOTCH2 FZD3 CREG1 ZBTB43 GATA2 DAAM1 SSR1 TP53BP1 HES2 FMN1 DCTN4 MAPK1 YIPF6 OSBPL3 NXPE3 SLC9A1 CHMP1A GOPC ADAMDEC1 TMEM41A TIA1 PHKG2 HIVEP3 KDM7A PRKAA2 TMEM178B SPRTN PDE4C LCOR OSGEPL1 IRF6 MAP2 TYSND1 AOPEP AR RAB8B POU5F1 PCDH9 UNC5D PRDM6 BACH2 WDR76 SLC36A1 OSBPL10 MED6 VPS26C YY1AP1 PAX5 PODXL SLC2A4 NAA30 NFATC3 TCF4 ATP9A B3GNT5 BSN TRIM13 ELAVL3 POU2F3 SNIP1 WWC1 PPARA FAT3 MFRP ZNF592 NAA25 HAND1 PARP9 PRTFDC1 MEFV MGAT5 INO80D POM121C HLF KCTD15 DRP2 ZNF286A ZNF621 CPEB4 RLIM PPP2R5C SHANK2 MON2 RAD51B BCAT1 TMBIM1 GPN1 SYNRG SLC7A11 RIMS3 CRIM1 SKIDA1 RPUSD4 GNG4 IFFO1 CNOT7 PURB HOXD8 KLHDC7A PARP8 RNF152 NEBL VAV2 SETD5 SMARCA2 SCAMP5 VTI1A PPARGC1B MAST4 SMIM13 FAF2 SRPRA POU2F1 SREK1IP1 ZMPSTE24 SPTSSA CCR9 UBE2G1 ERBB4 PLPP3 ABL1 LOXL4 ID4 ZNF532 TMEM121B MIDEAS PARP1 NRG3 SHISA6 FAM131B KIF1B FOXN3 MVB12B MACO1 ZNF367 RNF141 EHF MAP6D1 COG5 FUS CERS5 NUCKS1 MED9 SCAPER TICAM2 USP28 SCN2B RIPPLY3 BCL2L13 GCC2 STX1B NUDT16 PLAGL2 GLG1 ZNF629 TEF TLCD5 CEP63 ARHGEF37 HDAC9 SP1 OXCT1 SPOCK1 SSTR1 KPRP MIP SLC4A4 FAM107B ELFN2 PAPOLG SNX1 SOX6 GDE1 GALNT10 CCNT2 EIF5A2 JCAD EBF1 MMAA PWWP3B IL17RD TMEM170B H6PD FAM124A ZNF304 ARIH1 SPOCK2 SLC35B4 MTMR4 THOC7 TMEM52B ZSCAN12 CALU SUFU LPP TK2 UNC5C KRT24 SLC24A4 UBAC1 ZKSCAN8 FBXL20 G2E3 ADPRHL1 DENND6A FREM2 ENTPD1 NCOA2 COL19A1 SECISBP2L STIM2 MYT1 CRLS1 EIF4E3 CYB561A3 MARCHF3 SS18 SCRN1 ZDHHC3 ZBTB34 GNS DCDC2 PELI2 PRDM2 UNC5B SLC66A2 KRT81 SYT11 SNTN ISL1 SINHCAF NUDT21 GSTM3 ULK2 CCR3 ROCK1 RB1 KIAA0040 HUNK MPZL3 CCNG2 MICOS10 SLC1A2 RMND5A ZBTB40 ALDH1L2 YAF2 BARD1 SPTBN2 ATP2A2 SCN2A ACSS1 WNK1 KSR2 WSCD2 NMT1 CLMN PSD3 ZHX3 SLC60A1 FLVCR1 BNIP2 FGF2 SPATA2 ACVR2A BTF3L4 SLC12A6 TPD52L2 TMED7 KLHL18 NFYB NME1 ZNF805 POU3F2 BMP7 UVRAG CDC14B USP31 TFCP2L1 MIEF1 AP3S1 RPRM PRDM10 EPB41L5 PAQR8 PCGF5 NR2F2 COLGALT1 PGR NOL4L PTPMT1 EIF2AK2 CPZ PITPNA RORC BCL2L2 SNU13 STARD7 PCNX1 PRKCB MLX ADAM19 SPAST TENT5C MARVELD1 ZNF451 MACC1 MEF2D SAMD12 UBE3B ERC1 GNL1 HNRNPC RASA1 WDR6 NDST3 FAM234B FOXO1 SYNC GSPT1 PALM2AKAP2 FMN2 BMPR1B TEAD1 NSD2 CD47 CELSR3 GPR176 SLIT3 PAIP2B DCX STAU1 PTPRT CAMKK2 MDM4 KLHL28 MFAP3 CEP350 GLYR1 RBFOX2 NEMP1 RAB11A FAS CDADC1 MMAB MAPKAPK2 GFRA1 PACSIN2 DDHD2 LIPG UBXN2B KIAA1328 TOB2 ADGRL2 TP53INP2 SPRING1 PCLO ADAM22 SRP72 MRS2 CDS2 TIAM1 AKAP11 SEMA5A FAM219B PFKFB2 ATE1 GRM4 MAPK10 SHANK1 WBP11 ICA1L ELP1 NAP1L2 TMED4 KDM4C PHF20L1 ZNRF1 AAK1 ATP1B1 CDK6 PRR23A GLO1 PLD1 RAB3B COX19 TIMMDC1 LRBA PTPRB PRUNE2 ONECUT2 PHKA2 CD59 VPS52 EIF4EBP2 INTS9 MTMR9 FMNL3 EMP2 ZC4H2 SERPINB1 PLXNA2 WDR7 GPATCH2L CHFR TMED8 KCTD2 SLC6A2 KAT7 CACNA1B QTRT2 SLC22A23 TBCEL GPRC5B CNNM2 MAFG KAZALD1 VOPP1 PLEKHA8 PCSK5 ANKRD34C SMG1 VNN1 JMJD6 COLEC10 KIRREL1 HIP1 MAP3K9 SEPHS1 TRIM67 DEK NFASC KPNA3 NUDT4 TMEM132B ASB7 ADAM23 VPS72 KLHDC10 EVI5 ELK4 MSMO1 PATE2 TMEM229B GALNT1 RTKN2 DNAJA1 TRIM59 SSX2IP SLC35D1 MNT CREB3L2 NPEPPS LMX1A KPNA6 RAB30 EXOC7 CCDC50 BICC1 ANGEL1 DCUN1D3 ZNF106 PLEK PPP6C ZNF654 RAB6B NAA50 FGF12 GPR180 CELF1 PDK3 NUS1 ACTR2 DNMT3A STRBP GRIA4 ZNF704 MAPRE2 STXBP5L PDE7A CDC50B SRGAP1 TTC39C TRIM26 MUC13 ARMC8 ANKRD23 SLC6A6 ZMIZ1 PCDH19 ASB1 EPB41L4B COLQ CLOCK PTGS1 SGMS2 RNF40 PLCB2 DCP2 ZNF185 CRKL RGS7BP NDUFA10 WWTR1 EP400 MAP3K2 STAR AHI1 FKBP1B NHS PTPN22 ZNF250 STK4 TTK DPY19L1 NDUFB9 GALNT16 TFDP2 MYBL1 SLC8A2 ATP2B4 TUB EYA3 DCAF12 SEC14L5 SGCD RBM7 NFYA KRAS PMEPA1 PKNOX1 RP2 NALF2 PRKAR2A SORCS1 PGM3 SBNO1 USF3 ARGLU1 TPST1 RNF144A SETBP1 RPL35A KIAA1549L MLEC NRAS XK CORO2B AK2 GSG1L L3MBTL1 IL6R FBXO45 NCOA7 IGF2BP2 TP53INP1 ARHGAP18 IL6ST SUV39H1 CREBRF DPYSL3 RSBN1 SALL1 STX3 CCDC25 MEOX1 PTCHD1 PCYT1B TFCP2 UBE2H F11R ALPK3 LNPK KLHL15 UQCC3 VASH1 PLCXD3 NFE2L1 TNRC6B NTN1 GJA5 NIPA1 PTCD3 ATXN7L1 PIAS2 SRF PIK3CB STK17A CIPC TRIM5 CMTM6 RAB3C PRR5L HEMK1 NR4A3 M6PR DUSP19 ZMYM2 ENAH GAN KDSR JUP GABRA4 PWP1 PANK1 DENND11 MKLN1 NETO2
Column: mmc4.xlsx-Output_mirWalk2_0-Gene
Caption: Table S4hsa-miR-335-5p mRNA targets obtained from miRWalk 2.0 (Sheet 1) and pathway enrichment results obtained from ConsensusPathDB (Sheet 2). In blue, the mRNA targets selected for the posterior enrichment analysis in ConsensusPathDB

Paper: PMC6710987
